Source: Rummagene, which extracts columns of genes from supplementary tables. Genes are given as human symbols even where the study used another organism, and not in the table's order.

Genes (8): AMER2, DNAH3, GAS2L2, KCNJ6, MGAM2, SRGAP1, TEX15, VWDE
Column: v1.xml-Table_1-Gene

Paper: PMC6679957
